Gene lists read by software from the paper's tables and supplementary files (Rummagene). Names were converted to human gene symbols, whatever the organism studied; row order is not kept.

Genes (10): ADH1A ADH1B ADH7 ASXL2 CCDC171 FADS2 FADS3 LONP2 SIAH1 SULT1C4
Column: 42003_2025_Article_7760.nxml-Table_1-GENE

Genes (19): ANKRD28 CACNA1G CUX1 DPEP1 EEIG1 FGF21 GCC1 GIPC2 GRIA1 MECOM NSG2 OR52H1 PCDH15 PHF21B PPP2R2B SLC19A2 ST6GALNAC3 SYT9 XYLT2
Column: 42003_2025_Article_7760.nxml-Table_2-Unnamed_8

Genes (271): AAK1 ABCC11 ABHD12 ABI2 ABTB3 ACOT4 ACOT6 ACSM1 ACSM3 ACSS1 ACTN1 ADGRE1 ADGRL3 AFG2B AGO1 AGO3 AGO4 AGTRAP AKAP6 ANKRD36C AP1M2 ARGFX ARHGAP40 ARHGEF25 ARPC5 ASH1L ATG4D ATP23 AZGP1 BCL11A BMP7 C1S C1orf167 C1orf21 C4BPB CAD CCNG2 CD46 CD5 CDH7 CENPW CGN CHCHD6 CHRDL2 CKAP4 CLCN6 CLHC1 CLSPN COPB2 CPS1 CTDSP2 CYP11B2 CYP20A1 CYRIA DAP3 DNAJC5G DNAL1 DNM2 DOCK4 DRC4 DRG1 DTNB DTNBP1 DTWD2 EAF2 EIF3E EIF4ENIF1 EMC2 ENTHD1 ENTPD6 EPHA6 ERP44 FAM171B FAM184B FBLN7 FBN2 FBXO40 FCER1A FDPS FERMT1 FGF2 FN1 FNIP2 FRMD4B GAB1 GATM GINS1 GJC3 GLI3 GLRX GON4L GRAP2 GRB2 GRIA2 GTF3C2 HCN4 HDAC9 HEATR4 HS3ST5 IFT172 IFT74 ILDR1 IMMP2L INPP4B INVS IQCB1 IRF1 ITGAD ITGAL ITGAM ITGAV ITGAX ITPRID1 KAT2A KCND2 KCNIP4 KCNN3 KHDRBS3 KIAA1143 KIF15 KIF5B KLF3 KLHL14 KLHL3 KRI1 KRTCAP2 LAP3 LARP1B LDB2 LINC02798 LIX1 LLGL2 LONP2 LRRC19 LRRC9 MAPK1 MED28 MEIS1 MERTK MIDEAS MIF4GD MMP24OS MPHOSPH8 MPV17 MRPL9 MRPS22 MYO5B NANP NAV2 NBEAL1 NCAM1 NCMAP NEGR1 NEK1 NEO1 NEU3 NEUROD6 NINL NRBP1 NRP1 NRXN1 NUP85 OAZ3 OR2AE1 PARD3 PARP4 PAX3 PCMTD2 PDLIM4 PFKFB2 PGCKA1 PHLDB1 PIK3R1 PLAA PLEKHA6 POLQ POLR3B PPDPFL PPM1A PPM1F PPM1G PPP1R17 PPP1R3A PRDM7 PROCR PRPF6 PSMB2 PSPC1 PYDC1 PYGB RAB5C RAD51B RAPH1 RBP2 RECQL5 RGL1 RHOBTB3 RIOX2 RNF169 RPS27A RSPO2 RTN4 RUSC1 RXFP1 SACK1C SAMD3 SAP30BP SARM1 SEM1 SEMA4C SH3RF1 SHANK2 SHE SIAH1 SLC15A2 SLC25A19 SLC27A6 SLC28A2 SLC30A3 SLC44A2 SLC50A1 SLC5A6 SMG7 SNX17 SOX5 SPATA9 SPCS2 SYK SYTL3 TBC1D1 TCAIM TCEA2 TCP11L2 TDRD10 TEAD1 TECPR2 TEX10 TFAP2E THUMPD1 TLR10 TMEM131 TMEM181 TMEM200A TMEM87B TNKS2 TOPAZ1 TPTE2 TREH TRIM38 TRIM4 TRIM46 TRIM54 TRMT11 TSNARE1 TUFT1 UBE2L3 VPS37C VSX1 XRRA1 YY1AP1 ZC3H15 ZFP36L2 ZKSCAN2 ZKSCAN7 ZMYM5 ZNF16 ZNF197 ZNF445 ZNF502 ZNF513 ZNF852
Column: 42003_2025_7760_MOESM2_ESM.xlsx-Supplementary_Data_1-Unnamed_12

Genes (19): ADH1A ADH1B ADH7 ASXL2 CCDC138 CCDC171 EDAR FADS2 FADS3 GCC2 KIF3C LIMS1 RAB3IL1 RANBP2 RAPGEF2 SPMIP2 SULT1C2 SULT1C3 SULT1C4
Column: 42003_2025_7760_MOESM3_ESM.xlsx-Supplementary_Data_2-Unnamed_12

Genes (5): EDAR OCA2 PAH SLC35F3 SLC35F4
Column: 42003_2025_7760_MOESM4_ESM.xlsx-Supplementary_Data_3-Unnamed_3

Paper: PMC11846999
